Paper: PMC6785895 (part 3 of 3)
Source: Rummagene, which extracts columns of genes from supplementary tables. Genes are given as human symbols even where the study used another organism, and not in the table's order.

Column: 13148_2019_725_MOESM3_ESM.xlsx-Supporting_data2_DMRs_of_BPSERI-Unnamed_3
Genes (1267): ABCA12, ABCA5, ABHD8, ABI1, ABI3BP, ABRA, ACBD5, ACCSL, ACKR3, ACP1, ACSBG2, ACSM6, ACSS3, ACTN2, ACYP2, ADAM10, ADAM12, ADAM17, ADAM19, ADAM2, ADAM20, ADAM28, ADAMTS2, ADAMTSL1, ADARB1, ADD1, ADGRA1, ADGRA3, ADGRF5, ADGRG2, ADGRV1, ADHFE1, AFDN, AFF1, AFMID, AFTPH, AGAP1, AGAP9, AGBL4, AGK, AGXT2, AIPL1, AK4, AK7, AK8, AK9, AKAP13, AKR1D1, ALAD, ALKBH3, ALOX5AP, ALPK2, ANAPC5, ANK1, ANK2, ANKFY1, ANKRD11, ANKRD12, ANKRD44, ANO3, ANP32A, AOPEP, AOX1, AP2A2, AP3M2, AP4S1, APBA1, APBB1IP, APOA4, APOL4, APP, ARFGAP2, ARFGEF1, ARFGEF3, ARHGAP15, ARHGAP29, ARHGAP31, ARHGAP39, ARHGEF10L, ARHGEF16, ARHGEF9, ARID1B, ARIH2, ARK2C, ARL15, ARL2BP, ARL6IP5, ARMH3, ARMS2, ASB15, ASB5, ASGR2, ASIC1, ATCAY, ATG10, ATG14, ATM, ATP13A3, ATP6V1D, ATP6V1G3, ATP6V1H, ATP8B1, ATRX, AVEN, B3GALT5, BACH2, BARHL2, BAZ1A, BAZ2B, BBS4, BCAR3, BCAT1, BCL11B, BCL2, BCL2L1, BCLAF1, BCS1L, BDNF, BICDL1, BIRC6, BLMH, BMP15, BMP8A, BMPR1A, BNC2, BORCS5, BRWD3, BTAF1, BTBD19, C11orf91, C13orf42, C16orf96, C1S, C1orf159, C1orf185, C2orf42, C3AR1, C3orf38, C3orf70, C5, C6, C8orf34, C8orf44-SGK3, CA5B, CAB39, CABIN1, CABP4, CACHD1, CACNA2D3, CALCR, CALHM5, CAMK1D, CAMK2G, CAMTA1, CAPN3, CARD10, CARD8, CARMIL1, CASC3, CASK, CASR, CAST, CATSPERE, CBFA2T3, CBR4, CBX1, CC2D2A, CCDC110, CCDC141, CCDC171, CCDC54, CCDC70, CCDC81, CCDC85A, CCN2, CCNB1IP1, CCNH, CCNY, CCR3, CCSER2, CCT4, CCZ1, CD226, CD6, CDC123, CDC50A, CDH20, CDH23, CDH4, CDH8, CDK19, CDKL3, CDKN2A, CEACAM21, CECR2, CELF2, CELF5, CEMIP, CENPC, CENPP, CEP128, CEP20, CEP290, CEP44, CEP55, CEP83, CERKL, CFAP100, CFAP206, CFAP44, CFAP52, CFAP96, CGN, CHCHD3, CHD2, CHD7, CHD9, CHI3L2, CHL1, CHRNA2, CLASP2, CLBA1, CLCA4, CLCN5, CLDN10, CLDN11, CLEC12B, CLEC14A, CLEC2B, CLEC4E, CLEC5A, CLIC4, CLIC6, CLIP4, CLMN, CLNK, CLOCK, CLVS1, CMIP, CMKLR2, CMSS1, CMTM2, CNIH3, CNNM2, CNNM4, CNOT1, CNOT2, CNOT4, CNPY2, CNTN4, CNTN5, COBL, COL10A1, COL11A2, COL23A1, COL25A1, COL27A1, COL4A1, COL6A3, COMT, CORIN, CPA2, CPA4, CPEB3, CPNE4, CPNE7, CPPED1, CREBL2, CREM, CRMP1, CSGALNACT1, CSMD3, CSN1S1, CSNK2A1, CSPG5, CSRP3, CST3, CST5, CT45A1, CTBP2, CTNNAL1, CUL3, CUX1, CUX2, CWF19L2, CYP2B6, CYP2C19, CYP4F12, CYP4F22, CYP51A1, DCAF1, DCC, DCDC2, DCLRE1C, DCN, DCP1B, DCPS, DDAH1, DEFB104B, DEFB129, DENND6A, DERL2, DHX32, DIAPH2, DIDO1, DLC1, DLG2, DMAC2L, DMD, DNAH12, DNAJC24, DNAJC3, DNMT3A, DNTT, DOCK10, DOCK7, DOK6, DONSON, DOP1B, DPF3, DPP6, DRC3, DSE, DSP, DTNB, DUSP22, DYNC1I1, DYSF, ECE1, ECHDC1, ECT2L, EDAR, EDEM2, EDNRA, EFCAB10, EFCAB13, EFR3A, EGFLAM, EGR1, EIF2AK4, EIF3M, EIF4G3, ELMOD1, EMB, EMC2, EMP1, ENAH, ENOX1, ENTPD7, ENTREP1, EP300, EPB41L2, EPB41L5, EPHA10, EPHB2, EPHB4, EPS15, EPS8, ERC2, ERG, ERLIN1, ESYT2, ETV5, EVC, EVI5L, EXOC2, EXOC3, EXOC4, EXT1, FAF1, FAM110B, FAM13C, FAM171A2, FAM174B, FAM186B, FAM227B, FAM53B, FAN1, FANCD2OS, FAR2, FARP1, FARS2, FAT4, FBLN5, FBN1, FBN2, FBXO11, FBXO16, FCRL4, FER1L6, FGD5, FGF14, FGF23, FGL1, FHAD1, FHL1, FIG4, FLI1, FMN1, FN1, FN3K, FNBP1, FNDC3B, FNIP2, FOCAD, FOXJ3, FOXN3, FOXO1, FOXP1, FPR3, FRK, FRMD3, FRMD5, FRMD7, FSHB, FSIP1, FSIP2, FST, FXYD5, FYTTD1, GABRA5, GABRG3, GABRQ, GABRR1, GABRR3, GAK, GALNT2, GALNT3, GALNT9, GAP43, GAPVD1, GAS7, GASK1A, GATA6, GATB, GBP5, GCLC, GDAP2, GET1, GGT7, GIMAP2, GJB4, GJC1, GLB1L2, GLDC, GLIPR1, GLIS3, GMEB1, GNB1, GNG4, GNRH1, GNS, GOLGA7, GPC6, GPHN, GPR141, GPR20, GPR31, GPR84, GRAP2, GREB1, GREB1L, GRIK2, GRIK4, GRIN1, GRK5, GRM1, GRM4, GSK3B, GSTT4, GUCY1A2, GYG2, HAPLN1, HBZ, HDAC4, HDAC9, HEATR1, HERC4, HERC6, HIF1A, HIVEP1, HIVEP2, HLA-DQA1, HLCS, HMBOX1, HMGCLL1, HNRNPLL, HPGDS, HS3ST3A1, HS6ST1, HSPA12A, HSPBAP1, HTN1, HTR2B, HUWE1, HYDIN, IARS2, IFITM2, IFT122, IFT25, IFT54, IFT81, IFT88, IGF1R, IGF2BP2, IGHMBP2, IHO1, IKZF2, IL1RAPL1, IL6R, INPP5A, IPCEF1, IPO8, IQSEC3, IRAG2, IRAK2, IRS1, ITGA5, ITGBL1, ITK, ITPR2, ITPRID1, ITSN1, JAG1, JAK1, JAKMIP1, JARID2, JDP2, KALRN, KANSL1L, KCNMA1, KCNN1, KCNN3, KCNQ1, KCNQ3, KCNQ4, KCNT1, KCTD6, KDM5A, KIAA1217, KIAA1549L, KIDINS220, KIF11, KIF13A, KIF13B, KIF1B, KIF21A, KIF24, KIF26B, KIF5B, KIFAP3, KIFBP, KIR2DS4, KLF12, KLHL27, KLHL3, KLHL35, KLRK1, KMT2A, KMT2C, KNL1, KRT6C, KRT86, KRTAP19-6, KRTAP19-7, KRTAP19-8, KRTAP20-4, KRTAP21-3, KRTAP5-3, LACRT, LAMA2, LAMA3, LCE3C, LCMT2, LCOR, LDLRAD3, LDLRAD4, LELP1, LEPROT, LGALS8, LHFPL2, LIMCH1, LIMD1, LIN54, LIN9, LINGO2, LMBRD1, LNPK, LPAR1, LPGAT1, LRIT3, LRP11, LRRC15, LRRC20, LRRC4B, LRRC56, LRRN1, LRSAM1, LRTM2, LSAMP, LUC7L2, LY86, LYN, MACF1, MACROH2A2, MAD1L1, MAGEB18, MAGI2, MAML2, MAMLD1, MANBAL, MAP2, MAP3K20, MAP4, MAP4K4, MAPK10, MAPK4, MAPKAPK3, MASTL, MATN2, MBOAT2, MC2R, MCF2L, MCOLN2, MCPH1, MDGA2, ME3, MEF2C, MEGF10, MEI1, MEIS1, MEIS3, MELTF, MEPE, MFF, MFN1, MFSD6, MGA, MGAT1, MGAT4A, MGLL, MGP, MGST1, MIA3, MIDEAS, MINDY2, MIPOL1, MIX23, MMP11, MMP24, MOB2, MORN1, MPRIP, MRTFA, MRTFB, MSL2, MSS51, MTA3, MTCL3, MTFR1, MTO1, MTUS1, MTUS2, MUC2, MUC4, MYCL, MYCT1, MYO3B, MYO7A, MYOM2, MYPN, MYT1L, NALCN, NALF1, NANOG, NARS2, NAV3, NBAS, NBEAL1, NCALD, NCAPG2, NCBP1, NCKAP1, NCMAP, NCOA2, NCOR2, NCR2, NDC1, NDUFA10, NDUFA9, NECAP2, NEDD8-MDP1, NEXN, NFIA, NHS, NINJ2, NIPAL2, NIPSNAP2, NISCH, NKTR, NKX6-3, NLGN1, NME6, NME7, NOP2, NOXA1, NPAS2, NPY2R, NQO1, NR3C1, NRG1, NRG3, NRG4, NRP2, NRXN3, NSF, NSRP1, NTM, NUDT5, NUDT7, NUMB, NUP153, NUP210, NUP98, OAZ2, OBP2A, OGDHL, OOSP2, OPN5, OR10A7, OR10G4, OR10K1, OR10X1, OR14I1, OR14J1, OR2L13, OR2M4, OR2T1, OR2T6, OR52K1, OR5J2, OR5L1, OR5L2, OR5T2, OR6C76, OR7D4, OSBPL3, OSBPL9, OSCP1, OTUD5, OXR1, P2RY2, P4HA3, PAAF1, PABPC3, PACRG, PADI4, PAEP, PAFAH1B1, PAGE5, PALS1, PAQR5, PARG, PASK, PATJ, PBK, PCBD2, PCCA, PCDH10, PCDH20, PCDH9, PCDHA4, PCED1B, PCNX4, PCOLCE2, PCSK5, PDCD4, PDE11A, PDE1C, PDE4B, PDE4D, PDE4DIP, PDE6B, PDIA6, PDLIM5, PDZD8, PDZRN4, PEBP4, PELI2, PEMT, PGAM4, PGD, PHACTR3, PHB1, PHKG1, PHKG2, PHLDB2, PHYHIP, PHYHIPL, PID1, PIK3CD, PIK3R3, PIK3R5, PIKFYVE, PIM2, PIP5K1B, PKP4, PLA2G2C, PLA2G4E, PLA2R1, PLBD1, PLCD3, PLCE1, PLCL1, PLD1, PLD4, PLEC, PLEKHA5, PLEKHG1, PLEKHG3, PLEKHS1, PLK4, PLPP3, PLS1, PLXNA2, PNMA8A, PNOC, PNPLA7, PODXL2, POFUT3, POLN, POLR1A, POMC, PPA2, PPARG, PPIL2, PPIL3, PPM1B, PPM1K, PPOX, PPP1CC, PPP1R14A, PPP1R21, PPP2R2A, PPP2R2B, PPP2R5A, PPP2R5E, PPP3CC, PPP5C, PPT1, PRDM16, PRG3, PRKDC, PRKG2, PRKN, PRMT8, PRODH2, PROX1, PRP4K, PRPF40A, PRPF8, PRPSAP2, PRSS23, PSMD1, PSMD11, PSME3IP1, PSTPIP2, PTGR2, PTK2, PTK2B, PTK7, PTPRA, PTPRJ, PTPRN2, PTPRO, PTPRQ, PTX3, PUM1, PUS3, PXDN, PYCR2, PYY, QKI, R3HDM2, RAB10, RABEP1, RABGAP1L, RACGAP1, RAD51B, RAET1E, RAI1, RALYL, RAMP1, RANBP6, RANBP9, RAPGEF4, RASA2, RASAL1, RASL10B, RASSF8, RAVER2, RBM10, RBM33, RBM44, RBM47, RBMS1, RC3H1, RCBTB2, REG4, REL, REPS1, RERE, RFX8, RGS7, RHBDD1, RHBDL2, RHBDL3, RHOH, RHOJ, RIMS1, RIMS2, RNASE11, RNASE9, RNASEH1, RNF114, RNF135, RNF145, RNF180, RNF214, RNF217, RNF7, RNPEP, ROBO3, RORA, ROS1, RPAP3, RPL22, RPRD1B, RPS6, RPS6KA2, RPS7, RRAGB, RRM2, RSF1, RSPH3, RSRC1, RTKN, RTL3, RUNX1, RUNX3, RXRA, RYR2, S100A10, SAFB2, SAG, SAMD3, SAMD9L, SARNP, SASH1, SCAF11, SCAPER, SCD5, SCEL, SCG2, SCMH1, SCN1A, SCN2A, SCN5A, SCP2, SCRN1, SCUBE2, SDK1, SEC24B, SEC31A, SEL1L3, SEMA6D, SERBP1, SERPINB9, SETBP1, SF3B1, SFMBT2, SFT2D1, SGCG, SGK1, SGMS1, SGTA, SH2D4A, SH3BP4, SH3RF3, SHOC2, SHOX2, SIK3, SIM1, SIRPB1, SIRT4, SLAIN1, SLC12A1, SLC13A4, SLC15A1, SLC15A2, SLC17A1, SLC17A5, SLC18A1, SLC22A3, SLC25A17, SLC29A3, SLC29A4, SLC2A14, SLC35B4, SLC35F2, SLC38A9, SLC39A13, SLC43A2, SLC44A5, SLC60A2, SLC6A9, SLC7A6, SLC7A6OS, SLCO1A2, SLFN5, SLIT1, SLIT2, SLITRK6, SLMAP, SMAD1, SMARCA2, SMARCC1, SMC3, SMCO1, SMIM9, SNRNP40, SNRPE, SNTG2, SNX17, SNX25, SNX30, SOCS5, SORBS2, SORCS2, SOS1, SOX17, SOX5, SOX7, SP110, SPACA3, SPAG17, SPEN, SPINK6, SPOCK1, SPOP, SPSB2, SPTBN4, SREK1, SRGAP1, SRI, SRPRB, SRSF3, SSB, SSBP3, SSH2, SSTR2, SSU72, ST6GALNAC3, STATH, STAU2, STEAP2, STEAP3, STEEP1, STK24, STK39, STK4, STRADA, STRN3, STX5, STX8, SUCO, SUGCT, SV2C, SWT1, SYN1, SYNE1, SYNJ1, SYNPR, SYP, SYT1, SYTL3, TAB2, TACR2, TAF6, TAFA2, TAFA5, TAMALIN, TANC1, TAOK3, TAS2R14, TAS2R46, TAS2R8, TBC1D22A, TBC1D22B, TBC1D23, TBC1D2B, TBCD, TBL1XR1, TBXAS1, TCEAL5, TCEAL6, TCF12, TCF4, TCP10L, TDRD3, TEAD1, TECTA, TENM3, TES, TET1, TFCP2L1, TG, TGM2, TGM3, THADA, THRB, TIA1, TIAM2, TIMM9, TLK1, TMC2, TMEFF2, TMEM101, TMEM108, TMEM11, TMEM116, TMEM120B, TMEM131L, TMEM164, TMEM178A, TMEM178B, TMEM260, TMEM43, TMEM45B, TMEM52B, TMEM53, TMEM68, TMPRSS6, TMTC1, TNFSF13B, TNFSF14, TNIK, TNN, TNRC18, TNRC6C, TNS1, TOP3A, TOX3, TP53BP2, TPO, TPST1, TRA2B, TRABD2B, TRAIP, TRAK1, TRAPPC10, TRAPPC12, TRERF1, TRIM43, TRIM5, TRIM60, TRIM7, TRMT10A, TRPM3, TSBP1, TSC22D1, TSGA10, TSLIG1, TSNARE1, TSNAX, TTC7A, TTF1, TTI1, TUBAL3, TULP4, TUT4, TUT7, UACA, UBAP1, UBE2V2, UBE3C, UBL3, UBTD2, UCP3, UGGT2, ULK4, UNC5D, UPK3A, USP11, USP20, USP34, USP36, USP47, USP9X, VASP, VEGFC, VGLL4, VIPAS39, VIPR1, VNN2, VPS13B, VPS13D, VPS35L, VPS37C, VPS41, VPS54, VWF, WARS1, WDFY2, WDFY3, WDR81, WIPF1, WNT4, WTIP, WWTR1, XCL1, XPO5, XPO7, YAP1, YEATS4, YPEL5, YWHAQ, ZBED2, ZBTB20, ZBTB45, ZBTB8A, ZC2HC1B, ZCCHC7, ZFHX3, ZFHX4, ZMPSTE24, ZMYM2, ZNF10, ZNF112, ZNF124, ZNF14, ZNF148, ZNF177, ZNF195, ZNF211, ZNF232, ZNF233, ZNF284, ZNF33A, ZNF420, ZNF423, ZNF518A, ZNF536, ZNF555, ZNF558, ZNF559-ZNF177, ZNF675, ZNF737, ZNF775, ZNF782, ZNF793, ZNF845, ZNF98, ZPBP, ZPLD1, ZYG11A, ZZEF1

Column: 13148_2019_725_MOESM3_ESM.xlsx-Supporting_data2_DMRs_of_ERI-Unnamed_3
Genes (1183): AADACL3, AAK1, ABCA4, ABCB6, ABCC11, ABCC12, ABCC5, ACAP2, ACKR1, ACLY, ACOT7, ACSF2, ACTA1, ACTG2, ACTN2, ACTR3B, ADAM33, ADAM7, ADAMTS1, ADAMTS17, ADARB2, ADCY9, ADGRA1, ADGRA3, ADGRG3, ADHFE1, ADK, ADO, AFAP1, AGAP1, AGBL1, AGRN, AHCYL1, AJAP1, AK5, AKT2, AKT3, ALDH1A2, ALDH9A1, ALK, ALKBH3, AMBN, AMER1, AMIGO2, ANAPC16, ANGPT2, ANKK1, ANKRD12, ANKRD13B, ANKRD17, ANKRD62, ANO10, ANO3, ANXA11, AOPEP, APBA1, APC, APOBEC2, AQP4, AQP9, ARFGEF1, ARHGAP12, ARHGAP15, ARHGAP17, ARHGAP20, ARHGAP25, ARHGAP31, ARHGAP35, ARHGAP42, ARHGEF11, ARHGEF17, ARHGEF9, ARID1B, ARID2, ARIH2, ARK2C, ARL6IP5, ARPC4-TTLL3, ASAP1, ASB18, ASH2L, ATAD2, ATG3, ATIC, ATP2A2, ATP2C2, ATP6V0A4, ATP6V1C2, ATP8B3, ATXN1, ATXN10, B4GALNT3, BACH1, BAIAP2, BANK1, BARX2, BATF3, BBX, BCAR3, BCL2, BCL2L11, BDH1, BEND4, BICDL1, BIRC6, BLK, BMP10, BMP4, BMPR1A, BMPR1B, BOD1L2, BORCS5, BRD9, BRPF1, BRPF3, BRWD3, BTAF1, BTBD7, BTNL2, BUB3, C12orf71, C16orf95, C1orf159, C1orf50, C2orf92, C6, CACNA1A, CACNA1C, CACNA1D, CACNA1H, CACNA2D2, CAD, CALML5, CALN1, CAMK2B, CASP10, CAT, CATSPERZ, CAVIN4, CBFA2T2, CBLL1, CBY2, CCAR1, CCDC136, CCDC144A, CCDC172, CCDC175, CCDC178, CCDC179, CCDC40, CCDC54, CCDC82, CCDC85A, CCL11, CCL16, CCL4, CCND3, CCNJL, CCSER1, CCT6A, CD163, CD164, CD34, CD37, CD70, CD82, CDC14A, CDC6, CDH15, CDH20, CDH4, CDK19, CDKL3, CDS2, CEACAM18, CELA2A, CELF4, CELF5, CELSR1, CENATAC, CEP131, CEP170, CEP44, CEP57L1, CEP72, CEP83, CETN1, CFAP251, CFAP43, CFAP44, CFAP74, CHAT, CHCHD6, CHD5, CHIT1, CHM, CHMP7, CHN2, CHRD, CHRNB3, CHURC1-FNTB, CIBAR2, CLCNKB, CLEC12A, CLEC16A, CLEC7A, CLIP1, CLIP4, CLK3, CLMP, CLN8, CLRN1, CLRN3, CLSTN2, CLU, CLVS1, CNBD2, CNGA1, CNTN5, CNTNAP2, CNTRL, COBL, COL12A1, COL14A1, COL17A1, COL4A2, COL6A6, COL9A1, COLEC10, COQ8A, CORO7-PAM16, CPA3, CPA4, CPEB3, CPNE7, CREB5, CRISP1, CRISPLD2, CRMP1, CRTC1, CRYBG2, CSGALNACT1, CSMD3, CSRP2, CSRP3, CST1, CTBP2, CTNNA2, CTNNAL1, CTNNB1, CTPS2, CTR9, CTSC, CUBN, CUL3, CUX1, CXCL12, CYB5R2, CYFIP1, CYLD, CYSTM1, CYTH1, DAB1, DACH1, DACT1, DAGLA, DAW1, DCAF1, DCBLD2, DCN, DEAF1, DEFB127, DEPDC4, DGKG, DGKI, DHX32, DIDO1, DIPK1A, DIS3L2, DIXDC1, DLG1, DLGAP2, DLGAP4, DMD, DMRT2, DMRTA2, DNAAF9, DNAJB5, DNAJC6, DNAJC8, DNALI1, DNER, DNM2, DOCK10, DOK2, DRC11, DRC7, DSE, DST, DTNA, DUSP22, DYRK1B, DYSF, EBF1, EEPD1, EGF, EGFR, EGR1, EIF4G3, EIPR1, ELAPOR2, ELAVL2, ELF2, ELMO1, EML6, ENDOU, EPB41L4A, EPHA4, EPHB1, EPHB2, EPN2, EPOP, EPS15L1, ERC2, ERGIC1, ERI3, ERICH1, ESYT3, ETV6, EVI5L, EXOC2, EXOC6, EXOSC10, EXT1, EXT2, EYA4, F10, FABP12, FAM107B, FAM111A, FAM135B, FAM149B1, FAM47C, FAM81A, FARP1, FARP2, FAT3, FBLN5, FBXL20, FBXL7, FBXO15, FBXW11, FBXW12, FCHSD2, FEZ1, FGF14, FHAD1, FHIT, FHOD3, FIBIN, FIGNL1, FILIP1, FIP1L1, FLNC, FLVCR2, FMR1NB, FNIP2, FOXK1, FOXN3, FOXP1, FOXP2, FPR1, FREM1, FRMD3, FRMD4B, FRMD7, FRY, FSD2, FTO, FUBP1, FUT8, GABRA5, GABRB3, GALNT14, GALNT18, GALNT2, GALNT5, GARIN4, GAS7, GCLC, GCNT2, GFI1B, GFM1, GFRA2, GGA1, GJB3, GKAP1, GLI2, GLI3, GLRX5, GLYAT, GNA12, GNG12, GNG7, GNGT1, GNRH1, GOPC, GPATCH2L, GPC5, GPC6, GPHN, GPM6A, GPM6B, GPR149, GPR52, GPRC5D, GPX6, GRB10, GRIK4, GRK3, GRM8, GSG1L, GSTA4, GTF2F2, GTF2H3, GTPBP1, GUCY1A2, GULP1, H2BC14, HACE1, HAP1, HCN4, HCRTR1, HECTD1, HECW1, HELZ2, HEMK2, HERC2, HGF, HGSNAT, HHAT, HHATL, HIBADH, HIPK3, HIVEP2, HIVEP3, HLA-DQA2, HLA-DQB1, HLA-F, HLCS, HMBOX1, HMG20A, HMGCL, HMGCS1, HNRNPR, HOATZ, HOXA3, HOXD11, HSD17B6, HSD17B7, HSD3B1, HTR7, HUS1, HUS1B, IAH1, IFFO1, IFT25, IFT57, IFT81, IGF2BP3, IGSF10, IKZF1, IL11RA, IL17F, IL17RD, IL1R1, IL1RAPL1, IL21, IL5RA, IQCF3, IQSEC1, IQSEC2, IRAG2, ISM1, ISOC2, ITCH, ITGA6, ITGAE, ITIH3, ITPKB, ITPRID1, ITSN1, ITSN2, JARID2, JHY, KALRN, KANK3, KAT6B, KATNAL1, KBTBD11, KCNB2, KCND2, KCNE5, KCNJ13, KCNJ6, KCNMA1, KCNN3, KCNQ1, KCTD8, KDM4C, KDM5A, KIAA0319L, KIAA2012, KIF13A, KIF23, KIF7, KIFC3, KLF7, KLHL13, KLHL27, KLK1, KMT2C, KMT2D, KPNA2, KRT84, KRTAP1-4, KRTAP15-1, KRTAP20-2, KRTAP20-4, KTN1, KYNU, L3MBTL2, LACTB2, LAP3, LAPTM5, LASP1, LCT, LDLRAD3, LEF1, LEMD2, LEPR, LGALS3, LHFPL3, LHX2, LILRB4, LIMA1, LIN28A, LINGO2, LMBR1, LMNTD2, LPIN1, LRFN2, LRIG1, LRP1B, LRRC38, LRRC4C, LRRC75A, LRRFIP2, LRRK1, LRRN1, LSM10, LSM4, LYN, MACF1, MADD, MAGEB16, MAGEH1, MAGI1, MAGI2, MAML3, MAN1C1, MANBAL, MAP2, MAP2K4, MAP2K5, MAP4K4, MAPK13, MAPK4, MAPK8, MASTL, MBD6, MBNL1, MBP, MBTPS2, MCF2L, MCTP1, MCTP2, MDM2, MDM4, MEAK7, MED24, MEF2C, MEIOB, METAP1D, METTL13, METTL4, MFF, MFSD6, MGMT, MGST1, MICAL3, MINK1, MIOX, MLIP, MLLT1, MLLT10, MLLT3, MMP20, MMP21, MN1, MOG, MORF4L2, MPL, MROH5, MROH7, MRPL17, MSGN1, MTCL1, MTERF4, MTREX, MUC13, MUC2, MUC4, MYL9, MYLK, MYO1E, MYO1F, MYO6, MYSM1, N4BP2L1, NAGS, NALCN, NBEAL2, NCALD, NCAM1, NCK1, NCKAP1, NCOA5, NCOR1, NDNF, NDUFA10, NEB, NECTIN1, NEDD4L, NEDD9, NEK5, NEK7, NEMF, NET1, NFATC1, NFIA, NFIB, NFIL3, NHEJ1, NIBAN1, NID1, NID2, NKAIN2, NKD2, NKX1-2, NKX6-3, NLRP1, NLRP14, NLRX1, NPAS4, NRG1, NRN1, NRSN1, NRXN1, NRXN2, NRXN3, NSMAF, NTM, NTNG2, NTRK3, NUBPL, NUDT6, NUP62CL, NXN, OGN, OIT3, OLFML1, OMD, OPA3, OPCML, OR10W1, OR2AK2, OR2H2, OR2M3, OR2T11, OR2W3, OR4C15, OR4D10, OR4L1, OR51B4, OR51B6, OR51E1, OR52J3, OR5AS1, OR5L1, OR6B1, OR6B2, OR7A17, OR7G2, OR8B12, OR8J1, OR8J3, OSBPL3, OSBPL6, OSBPL8, OSBPL9, OSGEPL1, OSTM1, OXR1, P3H2, P3H3, PAAF1, PACRG, PACS2, PAFAH1B1, PAK1, PAK3, PALM3, PAQR5, PARD3, PARN, PARP15, PATL1, PAX5, PBRM1, PBX3, PCCA, PCDHA13, PCDHA3, PCDHA6, PCLO, PCM1, PCMTD1, PCSK7, PDE10A, PDE1C, PDE4A, PDE5A, PDE6B, PDGFRA, PDZK1IP1, PDZRN3, PEBP4, PER3, PEX2, PGAP3, PGBD5, PHF14, PHLDB1, PIGK, PIK3AP1, PIK3CB, PIK3CD, PIK3R2, PKD1L1, PKNOX2, PLAU, PLEKHA7, PLEKHB2, PLG, PLIN4, PLK5, PLPP3, PLRG1, PLSCR2, PLXNC1, PODXL2, POLR2C, POLRMT, POMGNT1, POU2F2, PPARA, PPARGC1A, PPFIA4, PPFIBP2, PPM1H, PPP1CA, PPP1R18, PPP2R2A, PPP3CC, PPP3R1, PPP6R2, PRC1, PRDM1, PRDM16, PREX1, PRKAR1B, PRKAR2B, PRKD3, PRKG1, PRKN, PRKX, PRLH, PRMT8, PROSER1, PROX1, PRP4K, PRPF40B, PRPF6, PRPSAP2, PRRC2B, PRRC2C, PRSS23, PRSS37, PRUNE2, PRX, PSMA3, PSMD13, PSMG2, PSTPIP2, PTK2, PTK7, PTPN14, PTPN4, PTPRE, PTPRN2, PTPRO, PTPRU, PXDN, PXDNL, QTMAN, R3HDM2, RAB11FIP1, RAB11FIP2, RAB9B, RABEP1, RABGAP1L, RAD51B, RAD54B, RAG1, RAI14, RALBP1, RALGAPA2, RAMP1, RAP1GAP2, RAPGEF4, RARB, RASIP1, RASSF8, RBM20, RBMS1, RBMS3, RBMXL2, RBMXL3, RBP2, RBP7, RBPMS, RCAN1, RCAN3, RCSD1, REEP1, RERE, REXO2, RFX4, RGCC, RGL1, RGS12, RGS17, RGS7BP, RHBDL3, RIBC1, RIMBP2, RIMKLB, RIT2, RNASE9, RNASET2, RNF130, RNF20, RNF220, RNF32, ROBO2, ROR1, RORA, RPL17-C18orf32, RPP30, RPRD1B, RPS24, RPSA2, RRAGD, RTP1, RTTN, RUFY2, RUVBL1, RXFP1, S100A7A, SAG, SAMD13, SAMSN1, SBF2, SC5D, SCAPER, SCARA5, SCART1, SCGB1C1, SCN1A, SCN3A, SDCCAG8, SDHAF2, SEC24C, SEC24D, SEL1L2, SEMA4B, SEMA5A, SERGEF, SERPINE2, SERTAD3, SETBP1, SFXN3, SGCD, SGCZ, SGMS2, SH2B3, SH2D4B, SH3BP5L, SH3D19, SH3RF3, SHC3, SHOC1, SHQ1, SIDT1, SIGIRR, SIK3, SIM2, SIPA1L2, SIPA1L3, SKAP1, SLC12A7, SLC13A1, SLC13A4, SLC14A1, SLC16A5, SLC17A9, SLC18A3, SLC19A3, SLC20A2, SLC22A23, SLC22A5, SLC24A4, SLC25A17, SLC25A18, SLC25A23, SLC26A5, SLC27A4, SLC28A3, SLC2A14, SLC2A5, SLC35A3, SLC35F3, SLC38A10, SLC38A12, SLC43A2, SLC44A5, SLC47A1, SLC4A2, SLC68A1, SLC6A5, SLC7A5, SLC8A3, SLC9A2, SLCO3A1, SLCO5A1, SLIT3, SLITRK2, SLITRK6, SLN, SLX4IP, SMAD4, SMAP2, SMARCA1, SMARCA2, SMARCA4, SMCHD1, SMG6, SMIM3, SMIM9, SMOC2, SMYD3, SNAP29, SNCG, SNRK, SNTB1, SNTG2, SORBS1, SORBS2, SOS1, SOX7, SPATA17, SPATA45, SPDYE4, SPIB, SPICE1, SPIRE2, SPMIP6, SPRED2, SRBD1, SRGAP1, SRSF10, SSH1, ST3GAL5, ST6GALNAC5, STAB2, STARD9, STAU2, STC2, STK17B, STK32B, STK40, STON1-GTF2A1L, STRIT1, STXBP6, SUCLG1, SUGCT, SULT1A2, SUV39H1, SVIL, SYCP2L, SYNE1, SYNGAP1, SYNJ2, SYT8, SYTL5, TACC2, TACR2, TAF1L, TAFA4, TAFA5, TALDO1, TANGO6, TAS2R16, TAS2R19, TAS2R5, TBC1D10A, TBC1D22A, TBC1D2B, TBC1D5, TBCEL, TBL1X, TBP, TCF20, TCF4, TCF7L1, TENM2, TENM3, TENM4, TERB2, TERT, TEX9, TGM3, THADA, THSD1, THSD7B, TIAM1, TIMM10, TLCD5, TLE4, TLR1, TMC1, TMEM132D, TMEM14B, TMEM178B, TMEM200A, TMEM254, TMEM87A, TMEM87B, TMPRSS15, TMTC1, TNFAIP6, TNFRSF11A, TNNT3, TNRC6B, TNS1, TNS2, TOM1L2, TOX, TP73, TPD52, TPO, TRABD2B, TRAP1, TRAPPC10, TRERF1, TRIM22, TRIM67, TRPM1, TRPM3, TRPM5, TRPM6, TRPV1, TSBP1, TSC1, TSC22D1, TSC22D3, TSGA10, TSPAN2, TSPAN4, TSPAN8, TSPAN9, TSR2, TTC23, TTC39A, TTC39B, TTC7B, TTN, TTR, TUBB2B, TXLNG, TYR, UACA, UBASH3B, UBE2G1, UBE3C, UBR5, UFSP2, UGT1A10, UGT1A6, UGT2B17, ULK1, UMODL1, UQCRH, USP30, USP43, USP45, USP48, VCAM1, VEGFD, VEZT, VPS53, VSNL1, VWA8, VWC2, WDFY3, WDR25, WDR48, WDTC1, WIPF3, WNT4, WWC3, YAP1, YWHAE, ZAN, ZBED2, ZC3H3, ZC3HAV1, ZCCHC7, ZDHHC14, ZDHHC18, ZFAND3, ZFP42, ZFYVE9, ZIM3, ZMIZ1, ZMYM4, ZNF133, ZNF143, ZNF215, ZNF239, ZNF248, ZNF329, ZNF331, ZNF395, ZNF410, ZNF423, ZNF532, ZNF536, ZNF559-ZNF177, ZNF585B, ZNF618, ZNF648, ZNF664-RFLNA, ZNF7, ZNF726, ZNF792, ZNF814, ZNF823, ZNF862, ZNF98, ZNRF2, ZSWIM4

Column: 13148_2019_725_MOESM2_ESM.docx-3-Gene
Caption: DNA methyltransferase 3a (DNMT3a), DNA methyltransferase 3b (DNMT3b), ten-eleven translocation 1 (TET1), ten-eleven translocation **2**  Supporting Tables S1–S4. (DOCX 24.9 kb)
Genes (20): ABCC2, ASAP1, CSN1S1, GRIA1, HAND2, HRG, IFNA14, MAS1L, MKX, MOS, NPR2, PALM, PHOX2B, PTTG1, RGS1, SERPINA6, SYP, ZNF502, ZNF514, ZSCAN18
